Gene lists read by software from the paper's tables and supplementary files (Rummagene). Names were converted to human gene symbols, whatever the organism studied; row order is not kept.

Genes (5): C6, C7, C5, C3, C4A
Column: nmc-54-736.nxml--Unnamed_0
Caption: our data (at all subaxial cervical spinal levels) with other Asian CT measurement studies8,10,25–29) (**Table 7**)  Comparison of mean subaxial cervical pedicle morphological parameters between the present study and Asian, European, and American dataC3C4C5C6C7

Paper: PMC4533368
